Paper: PMC12869230 (part 1 of 4)
Gene lists read by software from the paper's tables and supplementary files (Rummagene). Names were converted to human gene symbols, whatever the organism studied; row order is not kept.

Column: mmc1.docx-2-Gene
Genes (11): FN1, ACTB, JAM3, ACTA2, ZEB1, CDH1, VIM, CDH2, SNAI1, TAGLN, KLF6

Column: mmc2.xlsx-Up_regulated-Gene_ID
Genes (1136): ATP5IF1, POC1A, RPP25L, ACBD4, MYLK, C1orf116, CREB3, FADS1, ATAT1, PTMS, SOX8, MPND, BAD, CAVIN1, KCNH3, CRISPLD2, TRAIP, TNFSF12, DBP, GRB7, MGST3, CKAP2L, SLC25A20, OCEL1, DHCR24, EPB41L1, FHOD1, BCORL1, PGAP2, CAPG, FAM78A, MPG, TMEM39B, TRPT1, GSTM2, SEMA5B, IFT70B, EMP3, ALDH6A1, TGFB3, SLC49A3, PEG10, ANAPC15, FOLR1, NME5, TMEM130, CENPI, TRAM2, WNT2B, GPER1, MRPS14, MARCHF9, GJA1, PDGFD, MKI67, DHRS1, FZD2, CPA4, IKBKE, GRIK4, CPT1C, CIT, PRSS16, TMEM139, VWA5A, PTGIS, ZDHHC12, FOXO4, PSRC1, DCLK1, THEM6, GCAT, APOBEC3C, RNASEH2C, CD180, H1-2, MARCHF2, CDC42BPG, AURKB, PNKD, DYRK1B, SERF1B, RNF208, NUAK2, VANGL2, FMNL1, KIF3C, MCM2, CRB3, LDLR, NAIF1, TP53TG3D, TMEM218, MPI, TSLIG3C, REXO5, ACP6, ARHGEF39, ZMYM3, EEF2K, MMAB, LANCL1, SGO2, ERICH5, AP4M1, DHCR7, RTP4, SLC9A9, ANXA9, CLSTN3, OTX1, KLC4, ANGPTL7, ZNF367, ATP2B4, FAM13C, SLC25A42, MVK, SYNPO, GPI, MAP7D2, FIRRM, MN1, HHIPL2, UNC119, MACROD1, RBKS, MARVELD1, SCD, LY6G5C, ZNF429, CDKN2C, FN3KRP, HID1, ALG10, ZBTB42, CDCA8, NAGS, ATP10B, HLA-DMA, AHNAK2, FAHD2B, TMSB10, SYT17, CDKN3, BSCL2, TCTA, MAOB, OSBPL7, SDK1, KIF6, ARHGEF25, INCENP, SLC16A2, NCCRP1, CD70, DAND5, TBCD, PDZK1IP1, TPX2, CYB561, FDFT1, KRT32, SAPCD2, CAMK2N2, SPNS2, PDE6G, GINS1, PCDHGB3, MAP2K6, RAET1G, DNAJC28, COL9A2, CSTB, TSPOAP1, ANO7, BATF2, TM4SF1, IFI27L2, B9D1, LMNB1, PKN3, PNPO, IFT22, MYORG, TPGS2, TSTD1, LIG1, NABP2, CYB5A, FSCN1, ASF1B, SULT1A1, TMEM164, KRT13, NACAD, CDK2AP2, TAGLN2, SFRP1, ZNF488, ADORA1, SMIM10L2B, ZNF575, ZNF843, TCN2, TMEM109, NR1H3, ARF5, HR, PIAS3, CRABP2, TMEM102, GPX4, S100A6, KIFC1, HELLS, HERC6, GEMIN8, CD74, CCDC87, TIPE1, KIF22, GAS1, JPT1, CRELD2, CIMAP3, SPAG5, PYCARD, MAGED2, TMEM98, FUOM, SEMA4A, NCAPH, TNFSF13, CAMK1G, DAB1, TMEM175, PNPLA4, IQCN, ARRB2, PYGM, HSD3B7, TMEM121, PCDHGB1, LOXL2, PCDHGB2, APOLD1, TRAPPC1, MYO7A, TNNT1, SLC4A8, FBXO16, SKA3, DEPDC1, NDRG2, ZSCAN2, ACBD7, GBP2, SNPH, TM4SF4, SNRNP25, PCDH7, FGGY, NUDT16L1, PTPN6, PTTG1, CCDC69, DIO2, CARHSP1, LDHA, ARHGEF3, CUTA, TSPAN10, RCBTB2, CA9, HSD17B2, CAPS, KRT7, LYRM9, PAGR1, GINS4, SPATA24, DDAH2, PIGV, GNG4, DCDC1, DOCK2, CCDC15, TRO, TACC3, MTUS1, PDGFRB, RECQL4, SNAPIN, NCAPH2, MVD, HYKK, SEPTIN4, DNAH5, CAPNS1, FBXO2, SMIM10L2A, MXD4, KIF20A, RND1, PTK7, ACAT2, SMAP2, APCDD1, TBXA2R, CYB5R3, AP5S1, CREB3L4, GPR37L1, C20orf96, PASK, C14orf132, FAAP20, C21orf58, NDRG4, SLC37A4, NMU, AAAS, C1orf53, JAM3, LIAT1, SOX15, HTR1D, GPR162, GDF5, PDLIM2, LOXL1, KRT18, YPEL1, SNAI3, ACP2, TROAP, GAPDH, FBF1, P2RX6, FOXO6, ITPKB, BPHL, TM7SF2, TGFB1I1, PLEKHB1, PTP4A1, CDKN1C, UPK3B, TBC1D17, CEMIP, GIPR, ELF3, PLAAT4, UBE2C, CCNG2, SLC39A4, GPRIN2, SLC2A10, EPHA3, CEP55, CCDC190, TOP2A, CLIP3, PRAF2, GSTM1, ADGRL3, NPBWR1, PLCXD1, CYB5R5, BEX1, APOBEC3B, METRN, SCAMP5, CCN5, PFKL, KRT33B, GLCE, PHYHD1, LMCD1, CHST2, LIMD2, FADS2, CDC20, SBK1, GNG11, PXMP4, ESPL1, PPP1R3E, RRAD, MKS1, CEP15, FAM162A, PPFIA4, SLC39A1, LMO1, PAIP2B, FAM117A, MYL6B, PSORS1C1, IGFBP5, SBSN, ITLN2, LSS, SERF2, UNC13D, SEPTIN6, SHF, RPA3, ALDH3B1, LIX1L, RAB26, PKM, TMEM63C, VWF, PPT2, SCARA3, SV2A, IRF6, TMEM14A, COX7A1, SCRN2, FKBP1C, FDPS, TMOD2, SHPK, CSDC2, NUDT1, RARRES1, ZNF559, PTGDS, TRAPPC2L, PCDHB11, GSN, CLEC19A, CDKN2D, WRAP53, SLC44A3, REC8, CENPF, DUSP28, MAGED1, PTPN18, INSIG1, BBOX1, RUSC1, PCDHB14, ACACB, EPHX4, PPARGC1A, EBP, HCFC1R1, PGM1, ORAI2, RRM2, ERBB3, VAT1L, NGEF, GM2A, TRAPPC6A, CHST14, BDKRB1, STAP2, CCDC74A, TEKTIP1, VAMP5, PPM1N, DPYSL2, VASH1, TMEM107, ABCB9, SWI5, PIERCE1, CDKN2A, NDC80, TPM2, PAQR8, REEP2, SIX3, LAGE3, RAB3D, FOXM1, SNUPN, NDRG3, MCM5, GDPD4, KRT35, KIF4A, PLA2G6, SMIM10, DNALI1, ATP5MC2, NPPB, PAFAH1B3, TEAD2, ZMYND10, PDZD11, BMP6, YPEL3, ADI1, RAB17, RMI2, CCL2, FAXDC2, ORC1, FANCA, THRA, GNG7, ARHGAP31, CYB5D2, PEX11A, ASIC2, ZNF467, TMEM54, PLAT, MORN2, CRIP2, ALDOA, GVQW3, BMP4, IFT70A, ETV2, HMG20B, HYAL3, ITGB4, PARD6A, RIMS3, MT1E, MSMO1, AP1M2, ACSF2, ERBB4, IL17RE, OAS3, NYNRIN, PCOLCE, SIDT2, LIPG, FGF12, SYN3, ASTN1, ADAMTSL1, PLEKHG2, SSNA1, SPEF2, SPACA9, KSR2, PPL, ROBO4, CACNB3, AMPD3, RASSF2, EEF1AKMT1, SLC2A1, LXN, MYBL2, SPAG4, ZNF519, HPCAL1, H2BC21, BMF, PCLAF, MTARC1, GLMP, PCYT2, GAL3ST4, LRRC51, SAP30, MAPK8IP1, TCTN2, COL17A1, EPSTI1, SEPTIN3, SMIM1, TRIM47, HSPA12B, NCAPG2, CA11, BTBD8, CENPX, TMEM143, RGS14, DOK7, TNS1, MINDY1, SLC45A1, PLCD1, OST4, ABHD16A, SEMA4G, DHRS13, TRIM29, CDCA5, ENO1, CCDC34, RGS9, CYSRT1, CTF1, RAB37, ATP6V1G2, ENO2, ANKRD34A, GRID2, TEX264, GDPD5, IKZF4, EFNA3, ALDH1A3, MAPK3, CLMB, DUSP23, HJURP, IFIT1, MYADM, OAS1, HRCT1, RAB40B, B3GNT4, QPRT, UNC13A, SPATA25, TLR3, MXRA8, IL27RA, LRMDA, ALAD, WDR76, TPI1, FCMR, NDRG1, MARCKSL1, CD24, ANXA6, CDC45, HSD17B14, IQGAP3, MXRA5, SLC43A2, OSCP1, ANXA8, SALL2, EGLN2, RACGAP1, PRRT3, CFL1, CCDC74B, MXRA7, DISP2, CXCL14, PCDH17, SPNS3, IGFBP6, FANK1, ABHD14A, PROCA1, RDH5, NOX4, RORC, CNGB3, PRRT1, FGFR3, DMKN, ADRB2, STX10, RNF125, ID3, DHFR, LASP1, DGAT2, LZTFL1, ARLN, NHSL3, REEP6, PGAM1, ADISSP, COMMD9, GXYLT2, IQANK1, TP53INP2, MMP24, SLC33A2, PCDHGA4, PTMA, NEK2, TRIP13, CD72, EFNA1, FNDC10, SERPINE3, AKR7A2, HYAL1, MRPS11, INPP5J, CYP46A1, LIPE, PIMREG, ROGDI, PDK2, MAP1A, TAF6, PBK, TSPAN15, TICRR, CDCA3, P2RX7, KLRG1, KDELR3, ABHD14B, PIH1D2, MOSPD3, BUB1B, LOC728743, E2F1, AFMID, FSHR, CENPO, DNAJC30, INO80C, PDLIM1, RAB3A, HAUS5, NHERF1, SUV39H1, RHOJ, SESN3, TCAF2, SARDH, NWD1, RTKN, TRIM46, DLGAP5, FAABTP, SRRM4, SELENBP1, PRKACA, AGFG2, PCDHGA5, PRSS36, CFAP410, MAPK8IP2, HMCN1, PACRG, CDO1, RDH10, CCDC24, CENPM, SAMD15, ST3GAL5, AMPH, MYL9, CAPN5, MUC1, TGFB1, CAV1, ANLN, MGMT, AGPAT1, SLC29A2, LMOD1, DHRS7B, PTH1R, CASP2, ERG28, ZNF512, POLR2L, CRB2, EFNA4, SDF2L1, TMEM106A, ESPNL, MBLAC1, RAMP2, RAP1GAP, TMEM191B, MISP3, RNFT2, TNS2, LY6E, HSPA2, ZNHIT1, GAMT, PALMD, CACNA1D, UCP2, CALM3, PIGU, DNAAF3, C17orf113, RGS7BP, NEURL1B, ATP8B3, PIK3C2B, SOX9, TUBA1A, PRELP, APBB1, ANXA8L1, TCF7, UBE2T, PCYOX1L, EFCAB11, STK32B, SPATA12, CYBRD1, CARF, TIMP3, CPA5, SPARC, SORL1, LASP1NB, TP53I3, GINS2, IFT46, FHL1, LRRC28, SHCBP1, ZNF511, TECR, THEM5, NSDHL, C1R, EGR1, S100A3, H2AJ, MSRB1, LYPD3, STMN1, KLLN, EVC, PSCA, DBI, PRADC1, SERPINA1, RAC3, ALDH7A1, ARPIN, DCTN3, CDCA2, PCYT1B, GPR39, HROB, PIANP, ITGBL1, OLFML2A, ALDOC, MFRP, VCF2, DTX4, CYBA, LBH, ZNF385A, NCAPG, MLKL, RLBP1, LRRC20, ENC1, ISG15, PADI2, ZNF837, ZNF530, ATOH8, KRT8, MYH10, SUFU, PLK1, KIF18B, VIM, GATD3, PPFIBP2, PFKFB4, GDPGP1, VMA22, BDKRB2, RTL8C, ACTR3C, CPNE5, CCNB2, TYR, C1QL1, KCNMB4, POFUT4, CDA, C1orf115, MT1F, EPHX2, LMTK3, FABP3, DENND1C, FN3K, SLC44A2, SERPING1, SEC14L2, CYP2J2, BCAS3, APOBEC3F, SFRP4, ANKRD39, SLC25A23, SERPINF1, HSD17B8, PCDH18, RHOC, ACOX2, LRRC45, CASKIN1, MLPH, SYNGR1, TTLL6, PSD4, RHBDL1, EDN2, PLP2, SRPX2, ZWINT, SORCS2, C17orf100, F11R, TUBB4A, KCNB1, TMEM187, ALDH1A1, TRIM21, ADSS1, FIBP, DES, PLXNA4, DGCR6L, ACOXL, SHC3, FUZ, ENPP5, S100A4, DCAF11, KRT38, CYP24A1, IL1RN, GPRC5B, GLIS1, GALNT16, LPIN3, SH3TC2, ACOT1, KIF24, ARHGAP19, RTN2, DPCD, NRM, ATP6V0E2, SLC2A12, DCDC2, DEPP1, ARL3, SKA1, TMEM37, CCNB1, CGN, XRCC1, PTPRN2, S100A2, LOC112694756, RPS6KA1, MT2A, PRICKLE2, MAPT, IFITM3, ARMH4, LRRN4CL, KLK11, C8orf82, GSTT2B, COX16, ZCCHC24, FBXL2, PIM2, ZNF599, TXNDC16, APOM, PRR36, RCAN3, PPP2R5D, TMEM45A, UBL7, EFNB3, FNTB, CPVL, CABLES2, KRT36, CCDC88B, PIK3IP1, KIF2C, MTMR11, LDHD, DRGX, CBX8, FSD1, GYG2, SLC1A7, KCNMA1, METTL25, TMT1B, ODAD3, CCR3, LRRC4B, FANCD2, TK1, ASL, MRPS24, TMEM158, DGLUCY, S100A10, DEXI, PODNL1, BEND5, WDR54, CD9, RAC2, PAQR4, ASB9, BOC, ETHE1, KLHDC9, UHRF1, BLACAT1, KCTD14, GSTM4, C1orf216, NPAS1, PNPLA3, DDR1, SACK1A, DUSP19, PKMYT1, KLC3, MAST1, FAM110A, CGNL1, SYNGR3, SLC6A20, LGALS1, CSRP1, DCLRE1B, KPTN, PSG5, BIRC5, SPC24, POLD2, NUF2, NXF3, GPR155, ARHGEF40, SPC25, SYTL5, C4BPB, TTLL1, CFAP46, KREMEN1, ZNF792, RRAS, SSBP3, SNX21, AZIN2, KRT80, BCKDK, ZNF285, FAM43B, AGTRAP, SLIT3, GNAI2, SLC38A3, SUGCT, PIK3R3, RETSAT, NCAPD2, ZNF785, MASP1, TMT1A, RDM1, JUP, PLCH1, KHK, HSD17B7, CENPE, DACH1, PRDX2, DNAAF11, NOS1AP, TNK1, CASTOR2, TRERF1, ARMC7, CDON, SLC7A8, SLC16A13, GJC2, CALR, IFITM1, ARHGEF37, HLF, ABTB1, IDH2, CLDN11, CDC25C, CAT, MCF2L, THAP8, MMP24OS, EXOC3L1, CCDC120, ANK1, TCF19, VSTM2L, DENND2A, NAA80, ACE, BUB1, LIPA, SLITRK5, GTSE1, STON1, C16orf86, RAB38, HILPDA, CHI3L1, FGFBP1, SMIM5, TRNAU1AP, SELENOP, GSX2, KRTAP2-3, SCIN, RASSF4, IFITM2, SUOX, ACTB, WDR62, CTXN1

Column: mmc2.xlsx-Up_regulated-Name
Genes (1133): TMOD2, GVQW3, MN1, ZNF488, DISP2, GPER1, KIFC1, POLD2, PBK, VMA22, ID3, VCF2, TMEM37, CAPNS1, STX10, ACOX2, DENND1C, LRRC51, TRIM46, NABP2, MT1E, GSTM2, ALDH1A3, SPATA12, KLHDC9, TP53I3, HLA-DMA, H2BC21, SUGCT, DUSP28, SRRM4, MRPS24, GATD3, GSTM4, NSDHL, ADSS1, FGF12, WDR76, PYCARD, PXMP4, LYRM9, TACC3, REEP2, SAP30, EPHA3, SMIM10L2B, FAM78A, CTF1, SPATA24, KLC3, TRERF1, EFNA4, IRF6, CSTB, MKI67, SIDT2, TMEM139, AMPD3, IGFBP6, PPP1R3E, MAPT, SGO2, AMPH, DLGAP5, SHPK, SRPX2, SLC2A12, MARVELD1, PTPRN2, PKN3, BEND5, MAP7D2, LDHA, CTXN1, SHCBP1, TRIP13, NME5, ALDH3B1, RAB26, ALG10, TGFB3, AGPAT1, FN3KRP, PCDHB14, SULT1A1, ANXA8L1, MYH10, ZDHHC12, PTPN6, HSD3B7, VASH1, RETSAT, PCDH7, DDAH2, SOX9, CYP24A1, PRR36, RTL8C, PCYT1B, JUP, MXRA5, FKBP1C, CABLES2, TMEM158, NXF3, ARMH4, SKA1, PTK7, KHK, PRSS36, HYAL3, HERC6, EGLN2, TNFSF13, UNC119, NR1H3, TCTN2, PAIP2B, BUB1, ZNF512, FAM110A, VSTM2L, PRSS16, CARF, MBLAC1, SMAP2, B3GNT4, ALDOC, SARDH, TP53INP2, DENND2A, DBP, TMEM109, CYBRD1, ATP5IF1, ATP5MC2, PCDHB11, MMP24OS, IGFBP5, EVC, SACK1A, SORCS2, AGFG2, CA9, C1orf53, ATP6V1G2, CAV1, CHI3L1, ACBD4, CHST2, SFRP4, TGFB1, POLR2L, EGR1, DMKN, CD70, CDO1, TMEM164, NEURL1B, ADRB2, C4BPB, MSRB1, GJA1, FGFR3, HTR1D, TTLL1, SERPING1, ACE, NDC80, PACRG, TGFB1I1, RTP4, CAPN5, TM7SF2, BCKDK, DHFR, CCNB2, RAC3, TMT1A, LDHD, DBI, CAT, ELF3, ABHD14B, PDLIM1, GPX4, ENO2, CLSTN3, RRM2, BCAS3, ASF1B, UBE2T, CYP46A1, ANLN, TRAIP, TMEM121, NCAPH2, SYNPO, TEAD2, CAMK1G, ATOH8, DHRS1, KIF24, TMEM107, MYL6B, TSLIG3C, RNASEH2C, TMEM218, TYR, LOXL2, LRRC28, TRAPPC6A, CPA4, CCDC88B, NDRG1, CFAP410, SKA3, OSBPL7, EFNA3, ALDH6A1, FBXL2, NDRG3, CARHSP1, CCDC34, SLC1A7, RGS9, TAGLN2, LMCD1, LPIN3, MACROD1, PALMD, SCIN, PCDHGB3, CCDC74A, ISG15, MAOB, SLC16A2, PAGR1, ZNHIT1, CD24, DGLUCY, DCTN3, PCDHGA5, CBX8, CYB5R3, CXCL14, PTMS, THEM6, PTPN18, FBF1, ADORA1, PYGM, UCP2, LASP1, MPND, CDON, CALM3, RTN2, FSHR, CFAP46, KLK11, DNAAF3, PPM1N, PRKACA, CDCA2, PCDH17, ALDH1A1, CASP2, SHC3, PSCA, C1orf216, TRAPPC2L, MTUS1, TSPAN15, FUOM, RCAN3, DOK7, TMEM98, IQANK1, PCYT2, TCTA, ORAI2, KLRG1, SIX3, KREMEN1, BMP4, H2AJ, TNNT1, S100A10, KRT18, GALNT16, ALDOA, HROB, SLITRK5, CRABP2, STON1, RAB37, TPGS2, CYB5A, CPA5, SAPCD2, TIPE1, COMMD9, FIRRM, CACNA1D, TRIM29, SMIM1, DAND5, MGST3, TRNAU1AP, PGAP2, MXRA8, APOBEC3C, CCL2, GCAT, DCDC1, CACNB3, DCAF11, LRRN4CL, MAGED2, ANXA6, ESPL1, RMI2, CCDC120, GNG11, ZNF429, FMNL1, CREB3, SPC24, IL27RA, RPA3, MAPK8IP1, TPM2, GXYLT2, SEMA4G, ANKRD34A, FHL1, OAS1, NYNRIN, NOX4, FAM162A, BUB1B, TPI1, RBKS, TECR, CLIP3, PDZK1IP1, CAVIN1, ATP2B4, PRAF2, DPYSL2, UHRF1, RASSF4, MVD, TSPOAP1, ACBD7, RHOC, NGEF, MSMO1, DNALI1, NCCRP1, ERICH5, KIF22, CALR, LGALS1, RAB40B, SERF1B, HAUS5, AAAS, APBB1, MLKL, GEMIN8, CD9, CAMK2N2, GAPDH, IL17RE, CDC25C, PTGDS, SNAI3, TRAM2, RHBDL1, CCDC74B, DRGX, FZD2, CGN, STMN1, PTP4A1, TSTD1, PCYOX1L, PDGFD, FOXO4, PEX11A, C1orf115, FOXO6, FNDC10, MKS1, CAPG, EBP, CEP55, WDR54, THEM5, HMCN1, ROGDI, TIMP3, ITGBL1, ATP8B3, TMEM63C, CHST14, HSD17B8, ZNF843, DPCD, BAD, PNKD, ZNF467, KIF4A, LAGE3, DUSP19, YPEL3, LOXL1, SBK1, DNAJC28, PIK3C2B, PAQR8, C1QL1, SLC39A4, EPHX4, S100A4, PSG5, IFI27L2, BPHL, ODAD3, GSTT2B, BIRC5, CIMAP3, PIAS3, CENPF, AURKB, HILPDA, CGNL1, KCNMB4, TROAP, PLXNA4, VAT1L, KDELR3, MRPS14, RDH10, PIERCE1, METRN, SUOX, GPI, FGFBP1, LIX1L, COX16, CENPX, INCENP, MT2A, GYG2, CYB5R5, MPG, PKMYT1, PLEKHG2, FHOD1, TRO, NCAPD2, H1-2, DUSP23, TSPAN10, PPARGC1A, LIAT1, PLAT, PLA2G6, IKZF4, UBE2C, HRCT1, ITGB4, GDF5, TCF7, NUDT1, SLC6A20, ZBTB42, SPARC, LYPD3, CSDC2, MARCHF2, NCAPG, SPAG4, C17orf113, PPFIA4, OST4, SMIM10L2A, TNS2, ANGPTL7, ACOT1, LY6G5C, SLC25A23, ANKRD39, ADAMTSL1, MVK, VWF, HHIPL2, CEP15, LZTFL1, FSD1, B9D1, GPRIN2, MLPH, TBCD, PRADC1, JPT1, HSPA12B, TM4SF1, EEF2K, POFUT4, OCEL1, KIF20A, INSIG1, IFT22, SPACA9, SOX8, ATP10B, HSD17B14, CDC42BPG, BBOX1, AHNAK2, REC8, DEPDC1, MTMR11, GRIK4, TMEM102, SELENBP1, DGCR6L, GLMP, BTBD8, ZSCAN2, KRT35, ERBB3, NPBWR1, MXRA7, DCDC2, PLK1, ASB9, CKAP2L, TXNDC16, FSCN1, LMTK3, ACSF2, PIM2, TCN2, MINDY1, PRICKLE2, ASIC2, HELLS, GLCE, GTSE1, INO80C, GJC2, TCAF2, CIT, BEX1, FOXM1, MT1F, F11R, CDKN2A, PTMA, RAB38, TCF19, TTLL6, MGMT, ESPNL, CYB561, SYNGR3, MMAB, GAS1, PIK3R3, LANCL1, GINS4, ETHE1, CCNB1, ADI1, EPB41L1, CA11, ARRB2, NUAK2, PDK2, SNX21, SPATA25, PODNL1, MAGED1, PPT2, DHRS13, FABP3, PLCD1, ACP2, EDN2, QPRT, SNUPN, CCNG2, UNC13A, BATF2, PTTG1, VAMP5, PGAM1, APOBEC3B, ZMYND10, KRT80, SEC14L2, ABHD14A, SLC44A3, P2RX6, ZNF285, PCDHGA4, CDKN2C, CASKIN1, NWD1, HR, FUZ, SNPH, PIGV, MAP2K6, RRAS, PDLIM2, MYBL2, SERPINE3, BMP6, SDF2L1, ARLN, ENC1, FGGY, RUSC1, DES, SLC39A1, DAB1, LIG1, MAPK3, MAST1, EMP3, LDLR, RORC, THAP8, MORN2, TRAPPC1, CPNE5, RAB3A, CDC45, RGS14, LSS, CDC20, RHOJ, CCDC15, RPS6KA1, ACP6, CENPM, RLBP1, PARD6A, TBXA2R, ANAPC15, AP1M2, PROCA1, CCDC24, GPR37L1, MYL9, HYAL1, C21orf58, ERBB4, CPVL, NHSL3, ZNF837, IFITM3, TRPT1, CDCA8, PHYHD1, GSX2, RIMS3, ZWINT, GSTM1, HPCAL1, SLC37A4, OAS3, THRA, NUF2, CRIP2, TPX2, HSD17B2, EXOC3L1, AZIN2, HJURP, UNC13D, LRRC20, PIANP, DYRK1B, SLC2A1, KPTN, NRM, GAL3ST4, LMOD1, CSRP1, SERF2, CDKN2D, PSORS1C1, CENPE, PRRT3, KLC4, CCDC190, PNPLA4, TMEM39B, DNAAF11, CLEC19A, MUC1, OTX1, GNAI2, NPPB, CCN5, UBL7, PDZD11, C20orf96, IQGAP3, PIMREG, SNRNP25, PRDX2, NACAD, PFKFB4, RPP25L, YPEL1, SCD, MPI, PIH1D2, HMG20B, DHCR7, LIMD2, TK1, HID1, FADS2, ACAT2, FADS1, S100A2, OSCP1, ROBO4, NEK2, SSNA1, PNPLA3, S100A6, KRT8, PNPO, DEXI, BDKRB2, ETV2, APCDD1, SEMA4A, MYLK, MAP1A, MTARC1, GINS1, ORC1, FCMR, APOM, NDRG4, GINS2, P2RX7, VANGL2, ANXA9, BCORL1, DCLRE1B, LASP1NB, DNAJC30, MCM5, PLCXD1, PEG10, DHRS7B, ZNF367, GM2A, SLC33A2, SYN3, CFL1, GPR155, SLC43A2, SLC2A10, PKM, PLP2, TMT1B, TMEM54, EFNA1, SEPTIN4, HCFC1R1, CD74, CUTA, SH3TC2, REEP6, GRID2, PPL, DEPP1, ARHGEF3, ASTN1, CCDC87, SELENOP, STAP2, SCARA3, APOBEC3F, AGTRAP, RARRES1, KRT13, EFNB3, ZNF511, TUBA1A, CREB3L4, IFT46, IQCN, BDKRB1, ARHGEF37, FAHD2B, SMIM5, ATAT1, ZNF530, SWI5, NCAPG2, RAET1G, SLC44A2, CDCA5, AP4M1, PRELP, CEMIP, IDH2, NAGS, IFITM1, TNK1, FAM43B, ZCCHC24, ANO7, CDKN1C, KCNMA1, RGS7BP, KIF3C, NOS1AP, ALAD, MYORG, ADISSP, SLC4A8, FIBP, TMSB10, PSD4, CAPS, KCNH3, RTKN, ANXA8, PCOLCE, MASP1, ZNF785, AP5S1, ST3GAL5, SEMA5B, SFRP1, SPEF2, DHCR24, ARMC7, SLC38A3, TMEM175, LIPE, KRT38, TMEM14A, WRAP53, LIPA, LRRC4B, RAB3D, NAA80, KRT33B, MYADM, CYBA, SSBP3, KLLN, ARHGAP19, METTL25, TAF6, BMF, PAQR4, LIPG, KRTAP2-3, C17orf100, MXD4, CD180, GNG4, ARHGEF39, NMU, KRT36, FN3K, IL1RN, INPP5J, GIPR, FANCA, PLCH1, TM4SF4, TEKTIP1, SLC7A8, DNAH5, OLFML2A, FBXO16, SOX15, ENPP5, BOC, TNS1, SYNGR1, ERG28, TICRR, FAAP20, SLC45A1, DOCK2, CYP2J2, TMEM106A, XRCC1, SPNS2, C16orf86, ARL3, TMEM187, LXN, ALDH7A1, TMEM143, FANCD2, PTH1R, KIF6, RAMP2, PASK, ZNF792, RRAD, CRB3, NPAS1, EFCAB11, GPR162, CDK2AP2, HLF, ARPIN, ATP6V0E2, SEPTIN3, MRPS11, SAMD15, GLIS1, SMIM10, POC1A, FAABTP, ARHGEF25, ARHGAP31, CYB5D2, SPC25, VIM, ZNF559, RACGAP1, TP53TG3D, SORL1, AFMID, MOSPD3, PCDH18, ACTR3C, ARF5, KRT32, RAP1GAP, TRIM47, SLIT3, DIO2, CASTOR2, VWA5A, LRRC45, C14orf132, NCAPH, GDPD4, ZMYM3, PCLAF, TBC1D17, GRB7, SUFU, PSRC1, CDKN3, SDK1, ARHGEF40, MAPK8IP2, TMEM191B, C1R, MMP24, NUDT16L1, SYT17, FOLR1, PLAAT4, ENO1, APOLD1, JAM3, ZNF385A, TLR3, E2F1, WDR62, SLC49A3, CPT1C, DGAT2, MARCHF9, IFT70A, CDCA3, PPFIBP2, SLC29A2, CLDN11, PLEKHB1, NAIF1, ITLN2, CCR3, NHERF1, IFITM2, S100A3, GAMT, ACTB, HYKK, TMEM130, CRISPLD2, CNGB3, HSPA2, ZNF599, RDM1, C8orf82, PCDHGB1, DACH1, SCRN2, LBH, TMEM45A, CLMB, COX7A1, PDE6G, KSR2, SPAG5, SERPINA1, LMNB1, RDH5, CDA, ANK1, CENPO, SYTL5, DCLK1, ABTB1, SPNS3, FAXDC2, TNFSF12, GDPD5, TEX264, RAB17, SALL2, WNT2B, STK32B, MFRP, SLC16A13, SBSN, CYSRT1, DDR1, CRELD2, KIF2C, PDGFRB, TUBB4A, SCAMP5, SHF, MCF2L, NDRG2, SLC25A42, RAC2, PADI2, FNTB, ASL, FAM13C, COL17A1, PPP2R5D, MARCKSL1, RNFT2, RND1, ADGRL3, IKBKE, PIK3IP1, MYO7A, RCBTB2, SLC9A9, MISP3, TOP2A, PCDHGB2, SUV39H1, ABHD16A, PRRT1, CRB2, SV2A, LY6E, RASSF2, RNF125, CD72, C1orf116, AKR7A2, PGM1, RNF208, SERPINF1, ABCB9, RECQL4, CCDC69, SNAPIN, ACACB, REXO5, KCTD14, GNG7, KRT7, LMO1, GBP2, HSD17B7, IFIT1, PAFAH1B3, FBXO2, GPRC5B, ZNF575, ITPKB, DTX4, MCM2, FANK1, SESN3, LRMDA, EPSTI1, BSCL2, EEF1AKMT1, GDPGP1, PFKL, PTGIS, KIF18B, ACOXL, FDFT1, EPHX2, GPR39, FDPS, COL9A2, UPK3B, SLC25A20, FAM117A, PIGU, BLACAT1, KCNB1, CENPI, ZNF519, TRIM21, GSN, SEPTIN6

Column: mmc2.xlsx-Down_regulated-Gene_ID
Genes (1333): DCDC2C, SCAF4, KCNJ14, MARCHF3, YTHDC1, ZNF195, DCLK2, JMY, TAX1BP1, MAMDC4, NAPB, RTL9, WSB1, NAA25, FOXO3B, KCTD15, ZNF276, PHAX, CHRNA5, ASB5, OTUD6B, ROCK2, MIA2, TREH, BICD1, DUSP2, ERC2, RAPH1, NGF, BIRC6, MTMR9, ASB1, STOM, AP5Z1, ADAT2, SRXN1, HSPA4L, HECTD2, CACYBP, FAM110B, ERO1B, AHCTF1, NEK7, PACC1, BLOC1S2, IARS1, PAQR3, NUP155, PRR18, PTAFR, PLK3, GLRX2, DCPH1, GPHRB, SYCP2L, NR4A1, TRAPPC10, IDH3A, ZNF350, UBE3C, DHX34, HSPA1A, FAM13B, KIF5B, SYT14, CCDC18, DNAJC6, CEP20, SLC12A7, NBPF12, PROZ, B3GNT5, PGM3, SERPINB8, TCAP, SFMBT1, SRPK1, GTPBP10, CRK, QRICH2, PHLPP2, MTREX, PCGF6, RPL22L1, ZNF280C, NEDD4, GABRE, CCL26, NAE1, SCT, IGDCC4, CDHR5, PHIP, MTHFD2, YJEFN3, MKLN1, ZFYVE16, GABPB1, HNRNPDL, KCNK5, CDK17, LRRC58, NPIPA9, GOPC, IL20RB, KIF21A, CDYL, GALNTL6, NIPBL, TBC1D15, PPARG, KMT5A, DACT1, ADAMTS14, TBC1D3L, DOK6, CBLL1, RAPGEF4, VCPKMT, ZEB1, RAD54L2, NSRP1, CDV3, ZRANB1, RORA, KPNA4, TEX19, PDZD8, TASOR2, TTBK2, CLK1, CAPN7, TNPO3, CILP2, SAMTOR, SGK2, C20orf202, TCP1, CASP4, C9, TENT4B, RLF, TRPC4, PELI1, UHRF2, MAP1LC3B2, DNAJB1, TRAPPC13, PDZRN3, SCML1, TRIM33, ZCCHC8, SMOX, TRAPPC8, AFF3, CCDC59, SOCS3, EPG5, PKD1, DNAJB14, ZNF674, NUP42, RO60, AGPAT5, FIGN, DUSP9, LONRF3, ABHD5, OTUD1, EVPL, SLC7A11, ELAVL2, GARS1, NAALAD2, DUSP5, TMEM81, PRPF38B, GOLGA6L9, HDX, TRMT10C, FREY1, CA3, GRIK1, CST7, FBXO30, MAFG, TBX3, KBTBD8, PIWIL4, ZNF518B, NR1D2, CUL5, MAK16, SPEN, NOLC1, MACIR, EXOC5, NKRF, SIAH1, FGFR1OP2, SAMD8, CTH, PDE8A, NPIPB4, AAK1, SACK1G, E2F7, SSTR1, ASNS, NSUN6, VDR, INHBA, DMGDH, SMCHD1, DDX3X, RABEP1, PITPNB, SSUH2, PCNX1, BBS7, ZNF532, CHAC2, MDGA2, THUMPD2, COP1, MIPOL1, SKIL, U2SURP, TRMT10A, RANBP2, PHEX, SORBS1, GABARAPL1, SENP5, MAPK13, TRAF3, GFPT1, MSX1, ZNF121, RAB11FIP2, CCDC181, MAP2K4, PPAT, CHD1, ME2, SLC22A15, SPHK1, OBI1, SIK1, ZC3H15, IL1R1, LUZP2, PANX2, HOMER1, GNG5, TDG, ARHGAP26, FKBP4, CELF1, SAMD4A, BRAP, MCTP1, TAPT1, CLGN, TPRG1, LRP12, MIOS, BNIP2, TMED5, TANC2, ZNF292, PPP2CA, LYAR, NMRK2, KRR1, NAA30, HUS1B, XYLT1, INTS6, MAP1LC3B, UBB, LRIF1, BRD1, GTF3C4, TRPM7, OPA1, DPH3, DRD4, FNBP4, SLC36A4, ZNF431, UFM1, CCDC116, ATAD3B, MGAM, RBM25, HSPA9, EPHA5, FOXC1, THBD, SLC6A13, STRN3, FLNC, FGF22, ZCCHC9, FOXP2, NAA16, HCN1, CCPG1, SOCS6, PCF11, SAT1, SESN2, RNF112, SNTB1, TRIB3, PPM1B, TRIM54, SPINDOC, ARID4B, MPHOSPH10, AKAP19, KLHL18, P2RY1, EIF2S1, SPRY4, NUFIP1, VPS54, EPC2, PIKFYVE, SLU7, ZNF460, UBASH3B, PPID, HTR2B, GPAT3, RBM14-RBM4, CCNT2, B3GNT7, CASP3, KLF4, PRAG1, PNMA3, CSRNP1, PTGES3, SELPLG, CDK8, RASSF9, RIF1, BAG2, IPO7, NPIPA1, EIF4A2, HMOX1, KLHDC7B, PRELID3B, GNL2, PGGT1B, CAMSAP2, GPR75, TRPA1, UBE2K, MBNL2, MYOM3, MAFK, AOC2, TNPO1, CRY1, ATP6V1C1, ZNF804A, RAB21, FNIP1, CCT6A, TNC, COG3, KCNK1, GAREM2, XPO1, LIN7A, GREB1, ABHD3, SLC38A1, ZNF148, MTHFD2L, AZIN1, AMMECR1L, KCNK7, HSP90AA1, EIF5, CDKL1, HRH1, PPP1R12A, DPM1, LIN54, SYDE2, PSMD14, UTP15, RB1CC1, ZNF408, WDR26, ARRDC4, HSPE1, ZNF37A, GPATCH2, FAM91A1, GXYLT1, ARIH1, ABCE1, ISG20, DCBLD1, RBM27, SETD2, NPIPB5, GPBP1, DNAH14, MIMS1, CEP83, TWNK, AJAP1, NET1, SMN1, SLC35F6, KLHL42, PAPOLA, LIFR, BDP1, HSP90AB1, MYH3, OTUD3, BHMT, MXD1, YY2, PDE4D, GCNT3, CYP1A1, SLC1A5, BHMT2, FXR1, RPS6KB1, AHI1, ADAMTS1, HSPA8, CPEB3, BEND3, TNFRSF10B, TUBE1, MSANTD4, RNF138, CACNA2D1, RBMS1, APOL1, ITSN2, MFAP3L, SPIRE1, CCDC112, ZNF484, CRTC3, NPIPB6, NUP58, PIK3C3, GADD45A, PPP1R15A, AMN, PNO1, C1orf52, ADCY5, CEP85L, RICTOR, ZNF639, PCDHAC2, IGF2BP3, IRS1, PANK2, ELMO3, FBXW10B, ARAP2, PDZD2, CTPS1, ZDHHC21, ERN1, BMP3, GAN, ALKBH8, NRCAM, LRP6, SPX, CEBPD, GRHL1, SLC30A1, DCAF13, TGS1, WHAMM, ZNF746, LARGE1, TENT4A, SRFBP1, STIP1, USP31, SRSF7, KSR1, ZBTB10, RGS16, TBC1D30, NEIL2, PRMT3, ALOXE3, NDUFB8, CERS6, TATDN1, ZNF254, RNASEK, NUP153, SFSWAP, CCT2, EFCAB13, LATS2, PTHLH, SNAPC1, LARP1B, AFG2A, MORC3, MIS18A, VTA1, BACH1, CWC22, HSPBAP1, ZMYM5, NPC1L1, NARS1, NSMAF, DYRK3, ISYNA1, ZNF281, SEL1L3, UBE3A, FGF13, SPTBN2, ZNF469, REST, PTPDC1, ABCA1, CCT5, MKRN3, USP9Y, GFI1, SGPP1, CEBPG, NAMPT, CHORDC1, NUDCD1, KDM6A, ARHGAP28, GPR135, PLAAT1, DENND5B, RIOK2, PRKCH, SLC22A3, SAXO4, HSPA1B, UBQLN1, ZNG1F, EPC1, SLC40A1, RMND1, TYW5, IL7R, ZCCHC10, ZNF433, LSMEM1, ASIC3, XIAP, PDE10A, STX1A, ABTB2, FEM1C, ADAMTS5, GLA, MTRR, COL24A1, PSMA1, NOCT, ERCC6L, MSTN, LGALS9, NSUN2, TSHZ1, ZBTB35, TAF4B, WDR36, IREB2, CBARP, MALT1, LDHB, IL6ST, OR2T8, UBA2, HSPD1, ST6GALNAC3, MATR3, PAPPA2, ERCC6L2, CTXND1, PITHD1, HMBOX1, KLHL25, MYOZ2, SRR, CLIP1, MYOCD, ZFAND1, TLK1, IL3RA, RLIG1, RAPGEF2, TMEM236, PTPRD, GORAB, LTBP1, TBK1, YIPF4, CSGALNACT2, FBXW7, FASTKD5, MPP7, REV1, TOPORS, UPF2, STK3, LONRF2, RBM33, ZNF354A, ARID5A, GRPEL2, SLC25A25, PRKCE, ADCY1, CAPN15, MSANTD7, PAXBP1, PCDH1, BLOC1S6, GTPBP4, PLAA, POLR1F, CDC37L1, AK6, KCNG2, YES1, ZBTB34, ADNP2, ARGLU1, MBNL1, URB2, SIRAL2, ATAD5, ZNF778, OSGIN1, GKAP1, FGD6, ZNF280D, CRYBG1, TLK2, MMP16, UPF3B, DCUN1D5, RGPD3, ETF1, CTU1, PRH1, KMT2B, R3HCC1L, ZNF92, ZUP1, RCHY1, ATF6, USP16, FERMT3, CAVIN4, ABCG2, MOCOS, PIK3CA, ETV5, SMIM38, EIF4A1, USP24, NFIL3, RNF217, FRS2, ANKLE1, GTF3C3, FAM186B, RPS10, CCDC88C, ZNF10, NHLH1, UBE2W, KCNQ3, ZFP92, TAB2, ARID3B, ZNF483, KDM5A, GHITM, PLCXD2, PALS2, DHX36, ZFP37, SACS, AKAP17A, NFKBIZ, SMC5, IDI2, LYN, DDHD1, SRP19, FNIP2, DONSON, DLC1, VEGFA, RBAK, MAFF, SIX4, AFG2B, ADSL, SOCS7, FAM133B, CCDC148, AFF4, TSPYL2, HIVEP2, PRPF40A, KDM7A, EPS8, RLIM, MAP4K3, SENP6, PPRC1, PRICKLE1, RBM39, PREX1, TTC6, FAM241A, IKZF5, GNL3, USP36, CPEB4, DNAJC25, KIF2A, NDUFAF4, DNAJB4, DHX29, SLC6A6, RASSF6, NPIPB12, NUP98, C1orf162, DCAF4L1, CHUK, BEND7, PROSER2, UBC, ANGPT4, TMEM269, WRN, USP45, KPNA5, SEC24B, WAC, CXCL8, ZNF35, SPOPL, ANKRD12, ZSWIM6, GREM1, MOB4, BCCIP, RGS2, SHOC2, SERPINE2, CYB5R4, LTO1, GOLGA4, NLGN3, RUBCNL, RABGGTB, UTP3, TCERG1, LAT2, ABCC9, PKIB, NCKAP1, AGMAT, MFHAS1, RRN3, SLC39A10, MAP3K15, TYW3, IL6R, MARS1, PSMC2, PMAIP1, CEP350, FBXW10, HERC5, FUT1, ZC3H12C, SUZ12, C9orf72, SUPV3L1, LOC122539214, GUCA1B, NECTIN3, SMG1, ADCY7, EIF3A, ERBIN, PPTC7, ADPRM, LAX1, PSD2, CTDP1, GCNT4, ZNF654, TCEA1, USP15, MARCHF1, GFM2, DCAF10, GAB3, FGF2, SBNO2, SMIM13, POU2F2, OSBPL6, RBBP6, PLEK2, PPP4R3A, NPIPB13, SHOC1, DNAJA4, BRIX1, FASTKD2, UBL3, PSMC6, LRRC75A, MAPKAPK5, MYO1B, NUDT4B, RNF6, E2F3, ZZZ3, LILRA6, POC5, DICER1, MAP7, LTA, RAB18, PWWP2B, VTI1A, ESF1, ZNF30, NRBF2, FYRD1, NOP58, EYA4, CDH8, ANXA10, NOC3L, RASGEF1B, ZNF473, DCP1A, LIMS1, MGAM2, TMF1, MARK1, SNRPA1, TBC1D8, FLACC1, LYG1, ELL2, GADD45G, HSPA13, IBTK, SERPINE1, ATF3, CSTF3, SLAIN2, STXBP5, OR52N4, DRC2, PILRB, NRIP1, SS18L1, PPP4R2, MARVELD2, SOCS4, ZC3H12A, NEK10, RADX, ADAMTS6, JMJD1C, NIPA2, CACNA1G, RPS6KC1, TMC7, POLK, TLR4, ESRP1, LARP4, PRDM4, NPAS3, EMG1, CAB39L, LIME1, GPHRA, ZNF202, TRIM16, POPDC3, LURAP1L, SLC25A36, EIF5A2, PDZK1, TAS2R5, DUSP1, MED13, DDX21, KCNN1, RESF1, QRICH1, IL11, DDX31, RBM44, ASF1A, GPRC5D, USP12, ADAMTS3, ACTN2, CHRNA10, SERPINH1, SMAD7, ARHGAP5, YRDC, ARL14EP, ARL17B, SLC6A15, DCUN1D1, TMEM38B, STK38L, BAG3, RGPD6, HAPLN2, AMIGO2, RYBP, SRGAP1, FOS, PTX3, BAZ1A, ZCCHC2, HBEGF, CYLD, ICE1, DNAJB6, LONRF1, NMD3, DNHD1, SUGT1, FSD1L, FSBP, TP53BP2, SOCS2, JMJD6, DNTTIP2, BMS1, ACBD3, RCAN1, COL27A1, CCNT1, ZBTB21, ADGRL2, THAP12, CCNJ, SHLD3, SLC4A5, FUBP1, ZFR, USP7, SDE2, HNF4G, APCDD1L, USP38, FRMD6, RGS17, GDAP2, SLIT2, PDP1, SALL1, DUSP4, KCMF1, CD200R1, BMPR1B, GZF1, TMEM267, PINX1, UBE2F, RASGRP3, PABPC1L, MSC, QRFP, MED13L, PTPRQ, TAF7L, GTPBP2, PDE2A, USP47, AGAP6, ANKRD50, DNLZ, GAREM1, SLFN5, SMURF2, XIRP1, CEBPZ, SOWAHC, TNXB, COPS2, STX16, MSANTD1, TAF4, METAP2, BTAF1, CISH, GABRR2, TUT7, SURF6, XDH, PDGFA, ANKRD30B, CKM, ZNF146, SERHL2, TRMT6, B4GALNT1, OSTM1, ICOSLG, EXOC8, GNRH1, NAV3, NEMF, NAA15, KLHL29, PKDCC, CEACAM19, TOP1, PCDH9, L3MBTL4, G2E3, SLC26A11, HSPA4, TAF1D, HIPK3, CHSY3, CNST, ITGB3, LHFPL5, ATP11B, MED10, CHD7, ANAPC10, ATP2A1, ZNF697, RIPOR3, ATG5, RBM26, GCLC, GCNT1, HSPA6, REXO1, ZNF442, PNPLA1, ZNF721, DSE, ANKRD1, PLAGL1, C21orf91, NEDD9, TSC22D2, RAB5A, HIPK2, CENPL, ZNF578, ANKRD29, PIGR, RELT, ASNSD1, AGTPBP1, TACR2, TRAPPC14, PRKD1, SNAI1, MSANTD2, RCC1, FAM194C, ATP6V0D2, SMIM15, MAGOH, KCNG1, RIOK3, DIP2B, RGPD8, PSMD1, ERFE, NPIPA6, CHRNA3, THAP2, MINAR1, HIVEP3, GPRASP1, XPO4, CCT8, PPP2R2C, PNPLA8, RNFT1, MAP3K5, WAPL, AHSA1, IFRD1, DYNLT2, SERPINB4, CCNL1, KCNV2, TRAF5, EAF1, LRRC4, RPL36A, AEN, SMCO2, MKNK2, STK17B, RSBN1, HECA, USPL1, NR4A3, ZDHHC11, OSGIN2, PRPF39, RRP15, CETP, GDF15, ZC3H8, CREG2, CLK4, UTP23, DBF4, PIWIL2, ADAM8, BATF3, TMPRSS9, SRSF12, ZDHHC17, NSUN7, VCPIP1, OTULIN, FBXW11, USP53, PPP2R3C, HKDC1, PVR, TBX2, RNF152, FABP5, ZBTB2, SDAD1, NPIPB11, TMEM33, UBAP1L, EEF1E1, KLHL15, GOLT1B, B4GALNT3, ERI1, C17orf67, MIER3, LRPPRC, BCOR, BIRC2, NFKBIB, LHFPL2, OPRK1, IL1RAP, UST, SPON1, PLCB1, AP4E1, IFITM10, SLC16A14, BRPF1, MCOLN2, DGKI, FERMT2, RAB3IL1, POLR2B, DGKH, TTC21B, GCM1, ACAP2, SPRED3, DSEL, SKOR1, DNAJA1, ZNF644, KIZ, TMEM161B, N4BP2, ATP2B1, OLFM2, MAP3K10, SPRED1, SNAP23, TENT5A, ITGA4, SPTY2D1, FBXO28, PSMD12, BCLAF1, DDIT3, SLC4A7, SERPINC1, CUL3, NGDN, SAV1, GABRA5, PALM2AKAP2, RBM12, MYLIP, GALNT9, PTBP2, WDR43, UTP25, SIPA1L2, PAG1, ZBTB43, SCLY, AGO2, RUNX1, DNAJC2, AP1AR, PELI2, NKIRAS1, RANBP17, CDC25A, TXNDC12, DGKE, PRELID3A, ING3, EFNB2, NDUFV2, SLC9C1, LTV1, STAMBPL1, CMKLR2, GRK3, CPEB1, EGR2, GAPVD1, UBA6, GCLM, MYSM1, HS3ST3B1, MICB, ERRFI1, NAA50, ZNF451, SMPDL3A, MOB1B, DOCK10, IRF2BP2, PUS7, DUSP6, ZNF267, UAP1, FEM1B, NIFK, EDNRA, CXCL3, RND3, FBXO38, NIBAN1, TMX3, AOC3, AGAP4, SELENOI, HSPH1, SLC16A6, PPP2R2A, EIF1AX, DYRK1A, HELB, HAPSTR1, LARP4B, GOLGA6L10, ABCC2, SCYL2, FRMD3, HIVEP1, HEY1, COL1A1, SCUBE2, PSME4, NT5C3A, FAM135A, PDE8B, CCDC117, ZNF770, API5, FEM1A, SPMIP1, ZFAND5, TAF1A, ZBTB49, HYCC1, MAP3K21, PYROXD1, DKC1, BRD4, PLGLB2, E2F6, NOL11, MAP4K5, CSNK2A3, RC3H2, ALPK3, ZFAND2A
